Paper: PMC3034477
Gene lists read by software from the paper's tables and supplementary files (Rummagene). Names were converted to human gene symbols, whatever the organism studied; row order is not kept.

Column: v1.xml-Table_1-Gene_symbol
Genes (35): IDI1, PIMREG, CENPE, SOAT1, UBL3, CST3, IMPA1, CTSC, UBD, PGD, ECT2, ASPM, MKI67, DHCR7, VCAM1, NSDHL, FADS1, ISG15, SIDT2, STAT1, IFI44L, PSAT1, NET1, RNASE4, SLIT2, BUB1B, CDC20, TFRC, RRM2, FDPS, SQLE, KIF20A, ADA, MTHFD1, GBP2
